Source: Rummagene, which extracts columns of genes from supplementary tables. Genes are given as human symbols even where the study used another organism, and not in the table's order.

Genes (229): RBFOX2, TSPAN6, DCN, GAREM1, ADAM9, YAP1, CNN3, CXADR, DSG2, PDZRN3, EGFR, MATN2, ASS1, ENAH, RHPN2, PERP, DDAH1, TEAD3, NFIA, CD151, EPS8, PALLD, NRP1, LRIG3, COL4A1, SEPTIN10, AJUBA, PMEPA1, LRP11, SCNN1A, PELO, HES1, CTNND1, SH3D19, TNC, ERRFI1, P4HA2, ACTA2, IGFBP3, COL1A2, SHROOM3, CLDN1, EMP2, ELF3, LAMB1, MID1, TCIM, MAL2, GRTP1, FILIP1L, WASL, TANC1, IGFBP4, RAI14, TMEM45A, EHF, PON2, ITGB5, PTGFRN, POSTN, COL5A2, VAV1, EXT1, BAIAP2L1, ITGB6, LAMA4, COL12A1, RHBDF1, CELF2, TRIP10, PRSS23, MYO1B, SOX9, KDELR2, CNKSR3, CCND1, GTF2IRD1, TM4SF1, MTFR1, ESRP2, TOM1L1, ERBB3, ARHGAP29, FN1, MET, PDGFRA, GNG12, RAPH1, TAGLN, FSTL1, SH3BP4, PTPN3, ESRP1, C1S, TJP1, ASPN, MFNG, LAMC1, INAVA, TPD52L1, COL6A1, EPCAM, CHMP4C, CDC42EP4, PLS3, RAB23, PPP1R16A, KDELR3, TMEM47, ANTXR1, LURAP1L, COL15A1, NNMT, NR2F6, CNOT12, ID1, NCKAP1, FBLIM1, ITGAV, CDC50B, TUFT1, PLAT, CCN1, DSP, C1R, COL6A2, MYO1D, NAV2, PTGR1, KRT18, NHSL3, ZNF503, LAMB2, PTPRF, NFIB, MAGI3, TIMP3, VEGFA, CMTM4, CLDN12, LIMA1, RIPK4, MAGI1, CAV1, AMOTL2, KRT19, ZNRF3, KITLG, ITGA2, COL4A2, NID1, SLC35F5, TEAD1, SERPINH1, PPIC, SOWAHC, SNX7, GULP1, RAB25, SNAI2, SDC4, WWTR1, IRF6, COL6A3, FZD7, RND3, PARVA, DENND2B, STAP2, UACA, FHL2, CFB, SDC1, LUM, SACK1H, AOPEP, CDH1, SEMA3C, FZD5, STEAP1, ASPH, NUPR1, PRSS8, EFNA1, EPB41L4B, GEM, CAVIN1, TMEM98, KRT8, NR2F2, MARVELD2, CAV2, COL1A1, ERBB2, ATP8B1, PTPN21, PLOD2, KIAA1217, PODXL, GATA6, TPM1, LGR4, STC1, LAPTM4B, PCYOX1, DAG1, NTN4, EPS8L2, RASGRP2, PCGF2, TACC2, FAM114A1, CTNNA1, EDNRA, COL3A1, ZDHHC9, JAG1, PRKCB, CA12, SLC2A10, CTTNBP2NL, RNASE4, RBPMS, MXRA5, MYO5B, FKBP9, CALD1, CARD10, IGFBP5
Column: pone.0273524.s008.xlsx-Boolean-Unnamed_4
Caption: and pThr < 0.2 MiDReG detected 310 probesets (230 genes) that pairs with VEGFA (**S1 Table**)  The probesets (genes) detected by MiDReG that pairs with VEGFA at a BooleanNet statistical threshold of SThr > 40 and pThr < 0.2.(XLSX)  Click here for additional data file

Genes (19): SEPTIN10, FAM114A1, FKBP9, NR2F2, ERRFI1, YAP1, MFNG, RASGRP2, TEAD1, LAPTM4B, LGR4, ITGAV, VAV1, CELF2, EMP2, PPIC, SDC4, PRKCB, SH3D19
Column: pone.0273524.s009.xlsx-Table_S2-Unnamed_2
Caption: VEGFA. We picked 22 probesets (19 genes) that have a strong relationship with VEGFA (**S2 Table**)  Top probesets (genes) that have a strong relationship with VEGFA.(XLSX)  Click here for additional data file

Paper: PMC9409593
